Paper: PMC12367888
Source: Rummagene, which extracts columns of genes from supplementary tables. Genes are given as human symbols even where the study used another organism, and not in the table's order.

Column: 10620_2025_8916_MOESM1_ESM.xlsx-UP-AccID; 10620_2025_8916_MOESM1_ESM.xlsx-UP-GeneUID
Genes (8): CIDEB PPFIA4 CA9 LGI4 SYT8 IGFBP5 DUOX2 MAP7D2

Column: 10620_2025_8916_MOESM1_ESM.xlsx-UP-GeneSymbol
Genes (9): DUOX2 CA9 IGFBP5 MAP7D2 LGI4 PDPK1 SYT8 PPFIA4 CIDEB

Column: 10620_2025_8916_MOESM1_ESM.xlsx-Down-AccID; 10620_2025_8916_MOESM1_ESM.xlsx-Down-GeneUID; 10620_2025_8916_MOESM1_ESM.xlsx-Down-GeneSymbol
Genes (9): HSPA1A CES1 ATAD3B CCDC86 HS6ST1 SIPA1L2 PEG10 HSPA1B AGFG2

Column: 10620_2025_8916_MOESM2_ESM.xlsx-UpPath2Gene-QueryID; 10620_2025_8916_MOESM2_ESM.xlsx-UpPath2Gene-Symbol
Genes (86): SH3BP2 PDGFB TXNIP DEFB1 RASA4B PTHLH TFF1 ABCA10 HEY1 ITPR1 AP3S1 LAMC2 EFNA1 IL20RB DDIT4 ALDOC HMGCS1 PPP1R3C LOC102724594 ANGPTL4 ACSL5 KDM3A IL1B ULK1 CYTH4 MMP14 CCL28 APOL1 PCSK9 CCNG2 LFNG COL17A1 HYAL1 IGFBP3 TP63 PLOD2 PFKFB4 B3GALT5 COXFA4L2 SQLE CBS ENO2 KRT13 BNIP3L IL31RA CTSO PRDM16 VCAM1 TLR3 PABPC1L ACSS2 IL32 VNN1 BIRC3 PDGFA KRT17 P4HA1 H4C8 CYP27C1 CD79A TFPI NPC1L1 DKK1 TM7SF2 CA9 SERPINE1 BHLHE40 PTGS2 RRAS GPER1 DUOX2 TP53INP2 HMGCR SLC1A7 AQP7 MCHR1 MSMO1 JUNB FER CYP3A5 FHL1 CP VEGFA TUBAL3 BBOX1 ITGA2
